Paper: PMC11465638
Gene lists read by software from the paper's tables and supplementary files (Rummagene). Names were converted to human gene symbols, whatever the organism studied; row order is not kept.

Column: 13024_2024_753_MOESM1_ESM.xlsx-Sheet1-NULISA_analyte
Genes (107): IFNG, ANXA5, FLT1, BACE1, IL9, FCN2, SNAP25, CHIT1, NPY, FABP3, CCL13, IL13, BDNF, BASP1, IL5, PTN, IGFBP7, YWHAG, CHI3L1, MME, NEFL, CCL17, SAA1, GFAP, CXCL8, VEGFD, S100B, NRGN, CRP, IL6, TNF, KLK6, TARDBP, CST3, IL17A, YWHAZ, RUVBL2, REST, NPTX2, TREM2, IL2, SLIT2, CCL26, VEGFA, ACHE, PARK7, CD63, CNTN2, MDH1, SFRP1, KDR, TEK, VSNL1, IL6R, IL16, FOLR1, CCL11, CCL4, IL10, CRH, MAPT, TIMP3, ICAM1, IL18, NCAM1, SQSTM1, IL7, PGK1, CCL3, TREM1, NGF, IGF1, POSTN, FGF2, PDGFRB, SOD1, NEFH, PRDX6, CSF2, HBA1, IL1B, IL4, UCHL1, NPTXR, CX3CL1, CALB2, GOT1, CXCL1, SNCA, PSEN1, CXCL10, IL33, S100A12, PDLIM5, CCL22, VCAM1, CD40LG, SFTPD, IL15, NPTX1, TAFA5, AGRN, GDNF, CCL2, MSLN, PGF, ENO2
